Gene lists read by software from the paper's tables and supplementary files (Rummagene). Names were converted to human gene symbols, whatever the organism studied; row order is not kept.

Genes (871): ZNF335 HSF1 POU2F3 RAX PRDM15 MEF2D HOXA1 ALX1 CDX2 ZNF706 SOX6 DACH1 ID2 ZNF687 XPA PRDM5 POU1F1 KLF3 ZHX1 ZNF750 PIAS1 ZFP64 ZNF536 DMTF1 BACH2 THYN1 ZNF384 ZNF521 ZNF639 FOXB2 GLMP HHEX RFXANK FOXI3 ZXDC ZFP36L2 MEF2A YBX3 SNAI1 IRF2 MEF2C PROX1 DACH2 CARF VSX2 GATA4 FOXK1 LHX9 HESX1 NFIX MEIS2 ARID1B NEUROG3 DLX1 MEIS1 SOX17 SOX4 HMG20B RARB EGR3 ZFPM1 HOXB3 CSDC2 BARHL2 ZBTB25 PAXBP1 ZHX2 IRF6 MYOG CREB5 EMX2 SP1 PITX2 MYRF ZIC2 ZFHX3 PBX4 SCRT1 ARID4A ZBTB17 SEBOX MAFA FOXO4 TFAP2D CDIP1 JAZF1 TBX18 NKX1-1 HOXC10 SMAD3 MSX1 TP63 ZNF668 NFE2L2 MYOD1 FOXN2 YBX1 PHTF1 HOXA6 IRF7 ZEB2 HOXC11 JUND ALX3 ZNF362 THAP9 NR5A1 KIAA1549 HNF4A E2F8 CREM L3MBTL1 ZNF618 DNAJC2 ZFHX4 ATF3 SIM2 RFX3 FOXK2 TFCP2L1 HSF4 BATF CDX4 SMARCA1 PRRX2 DLX2 HOXC13 FOXA2 ZGPAT PRRX1 CEBPG AHRR BLZF1 SCX PURG TFAP2A HMGB1 TBX2 NR0B2 DRGX IRF4 NFIA ZNF276 ZBTB7A RCOR1 ASCL3 SALL3 MEOX1 HIVEP3 MTA1 NPAS3 KLF9 CC2D1B POU4F3 AFF4 SFPQ SETDB1 MIXL1 TSC22D2 POU2F1 MXI1 EHF TFB1M NKX6-2 SALL4 CEBPA VDR STAT3 GRHL3 NR5A2 SP8 NFIB MAX NCOA3 ZBTB38 POU6F2 LCORL PREB RARA NFIC CAPN15 DLX6 GTF2I ATF4 ZIC1 DMRT1 PAX9 HINFP THAP5 FLI1 MYB HOXA4 ZNF292 ZNF318 RLF HOXA9 HOXC9 SP5 PRDM16 NR2F6 TCFL5 JARID2 NKX2-6 NKX3-2 ZBTB32 FEZF2 GMEB2 NR1H4 ZNF821 FOSB MYNN DLX3 MLXIPL WDHD1 PRDM13 PLAGL2 TFAP2E NR2F2 CASZ1 HOXB7 SOX30 TSC22D3 HOXD12 ZNF516 XBP1 ZNF395 RAG1 REL UNCX FOXB1 NFRKB TBR1 ZBTB47 ZNF341 JDP2 ONECUT3 MESP1 THAP12 ZNF644 RREB1 MITF KLF11 IRF5 HLF IRX4 OTX2 WIZ RFX2 LIN28B FOSL2 TCF7L2 MLX HOXD9 KLF10 ZHX3 GMEB1 ZFAT NFYC HOXA11 LHX3 MIER1 TET2 ID1 ISL1 NME1 HMG20A FOXP4 BARX1 SALL1 THAP1 HIVEP1 GFI1 EBF1 LHX2 ZNF512 MAFB HAND1 ZBTB5 AFF1 ID3 ZNF366 E2F4 PPARD PPARG IKZF2 ARID3B BCLAF1 TCF7 PPARA RBPJL ESRRG PRDM2 PAX1 SCRT2 HDX TRERF1 KLF2 EVX1 FOXA1 OVOL2 MAF1 CTCF PBX1 ZIC4 GSC2 HIF1A FOXG1 TEAD1 HOXA5 PAX7 CUX2 ZNF609 DLX5 PHOX2B ZNF414 ARNT2 TUB ZNF438 ARNT TEAD4 NKRF FOXN4 ESR1 PKNOX1 NFYB OSR2 HOXA2 GCM1 HNF1A HEY2 TEF NR2F1 SOX14 ARID5A NR1H3 NFATC2 OLIG3 TBX4 MSGN1 SMAD6 ISL2 GATA5 PGR ZBTB21 NR3C2 ZBTB33 KLF7 RXRA RELA ATF2 ZNF319 ZNF148 DLX4 TGIF1 MNX1 EBF3 TEAD3 NOTO CSRNP1 IRX6 GTF2IRD1 GLIS3 E2F7 LHX8 TULP1 NR2C2 SOX13 GZF1 THAP4 PAX6 HMBOX1 PAX2 KLF12 TFEB LMX1A TULP4 TBX3 EN1 TBX6 TFAP2C MTF1 TADA2A THRA ZNF410 RFX4 HOXC4 NR1I3 STAT6 IKZF1 CBFB IRX1 ARID2 TLX1 ESRRB POU3F4 MYRFL NKX2-2 TFDP2 ZNF518B HMGA1 SIX6 HSF5 DNAJC1 ATOH8 ETV4 ZNF302 SLC2A4RG RFX6 BARHL1 FOXF2 MTA3 ZNF622 MAFF KLF15 NR1D2 POU4F2 ZNF740 NANOG FOXJ1 CENPT ZNF692 ZNF541 GATA6 SIX3 HAND2 LBX2 SOX18 PURB HOXB4 CSDE1 PBRM1 LRRFIP2 ZNF407 TOX3 CSRNP2 ZBTB8A MYT1 TSHZ2 PKNOX2 NFX1 E2F6 NPAS2 E2F3 ZMAT3 NSD2 MKX WT1 NFXL1 ZFP36L1 PAX5 YEATS4 DMRT2 TULP3 CREB3L1 HOXD4 JUN SSRP1 TWIST1 PITX1 IRF8 ZNF800 TF ZBTB26 ZNF277 HOXC8 PRDM12 AR ZBTB39 BMAL2 SOX12 SOX8 CNBP SETBP1 FOXO1 ALX4 CREBRF LHX4 MYSM1 OTP GATAD2A CEBPD HIC1 HOXD13 SMAD5 STAT4 ETV1 EGR4 PAX3 ZBTB45 GLI1 TRPS1 TCF12 ELK3 HMX3 GSC CEBPZ IKZF4 NR0B1 TBX1 NKX3-1 SPIC GATAD2B OTX1 RORC ETS1 TBX22 MYT1L ZNF770 NEUROG1 MYEF2 KLF6 ZBTB44 GBX2 BMAL1 NEUROD4 HOXB1 GRHL1 CLOCK ISX BHLHE40 NCOR2 ASCL1 ETV6 CDX1 PDX1 ZNFX1 NFE2L1 ZBED4 LBX1 SP3 TFCP2 GATA2 HOXC12 FOXN3 ZNF326 GCM2 LYAR NKX2-1 SREBF2 RFX5 GTF3A SIX4 LITAF LHX6 BAZ2A SOX9 NRF1 HEYL GABPB1 EGR1 GRHL2 NR3C1 TWIST2 LEF1 ZBTB20 NKX2-3 BCL11B E2F1 TERF1 MYBL2 BACH1 SOX21 ATF6 ELF5 MSC FOXO3 FOXI1 NFATC1 ZNF777 TBXT TCF3 ESR2 FOXE1 ZNF281 ZNF652 GPBP1L1 NR4A2 GBX1 CENPS PRDM6 POU6F1 PATZ1 BHLHE23 ID4 GABPA TCF15 RBPJ UBP1 FOXJ2 ZBTB24 SUB1 HNF1B NFYA ETS2 ZNF367 RORB HOXB9 VEZF1 ZMIZ1 PLEK STAT2 HMX2 HOXD8 FERD3L BATF3 NFATC3 ZBTB34 MAFG SMARCC2 GLI3 KLF4 SOX10 HOXB5 BCL11A AHCTF1 FOXL1 ELF3 POU3F2 ZNF423 MYF5 HMGB3 RORA DMRTB1 ADNP2 ZNF592 AEBP2 EGR2 MYBL1 TERF2 HES4 TSC22D1 SP9 SMARCC1 SP2 GATAD1 BSX GFI1B ERG TBX20 PIAS4 CREBZF ZFP92 MTA2 MNT SP4 HOXD10 NKX6-3 MYCL BHLHE22 NKX2-4 NKX2-5 GLI2 PURA IRF9 BHLHE41 MLLT10 HOXC6 ZBTB48 HOXD11 BAZ2B IKZF3 TCF21 MIDEAS MBD3 HOXA10 HNF4G ARID3A PLAGL1 BCL6 ZNF512B EVX2 TSHZ3 FOXS1 ZNF710 HOXB2 NR4A3 E2F5 ZNF518A TAL2 RXRG DBX2 FOS ETV5 ZNF282 ONECUT1 MXD1 SPI1 HLX HOXD3 SRF ZBTB14 HOXB13 RCOR3 ST18 NFKB1 PAWR RUNX1 PHB1 FOXF1 IKZF5 ELF2 BNC1 AFF2 TSHZ1 SREBF1 NEUROD2 ZNF654 ZFPM2 YY2 GPBP1 ZNF143 ZBTB6 EOMES USF3 ZNF236 ARID5B AHR POU4F1 NR2E3 SIM1 STAT1 RAD54L SMAD1 NCOR1 ARID3C HOXA13 TBX5 DEAF1 FEZF1 ETV7 CPEB1 FOXL2 LIN28A GSX1 FOXN1 CREBL2 VAX1 SOX2 ZIC3 ZNF76 RAX2 NEUROD1 NCOA1 PBX3 HMX1 MYC MAF HOXB8 SHOX SMAD9 ZNF827 TBX19 NFAT5 DBX1 IRF1 MAFK HMGXB3 FOXP2 CARHSP1 ADNP ZBTB11 ZIC5 EMX1 PIAS2 CSRNP3 ZNF608 ONECUT2 SATB2 EPAS1 SNAPC4 SOX5 TBX15 ZNF711 ZBTB7C NFKB2 TFAP2B MYCN ASCL4 ARID4B ATMIN PLAG1 OLIG2 HES5 THRB DMRT3 ZEB1 TAL1 RFX8 E4F1 VSX1 FOXO6 NKX6-1 LHX5 GATA3 SIX1 CEBPB ATOH7 HBP1 MLXIP SMARCE1 GLIS1 CREB1 SMARCA5 HSF2 BARX2 CAMTA1 ZBTB2 CREB3 RUNX2 HMGA2 TFEC NR2C1 TP73 TFAM HMGB2 IRX3 ARX ZNF704 TCF25 FOXM1 PRDM4 LHX1 PMS1 PTF1A CREB3L2 FOXP1 SATB1 ZNF142 MYF6 MECOM TMF1 CREB3L3 LMX1B MSX2 IRX2 HOXA3 HOPX EBF2 KLF13 NFIL3 DMBX1 ZBTB46 SETDB2 TFAP4 OSR1 SIX2 GLIS2 MEOX2 GATA1 RUNX3 NR6A1 CDC5L NR2E1 EN2 SOX1 HIC2 ZBTB18 NR4A1 NHLH1 USF1 ZBTB37 TGIF2 ZBTB49 NKX2-8 MXD4 FUBP3 ZBTB43 ELF1 HIVEP2 STAT5B HOXA7
Column: Data_Sheet_1.xlsx-Table_S9-Unnamed_3
Caption: module in the BM phase 1 data set. The detailed pathway is shown in **Supplementary Table S11**  Details of KEGG enriched pathways of interested module of WGCNA results  Click here for additional data file

Genes (727): BPTF PARP9 SIN3B MED9 TRAK2 BRIP1 TRIM37 RNF141 MORF4L1 LGALS8 MID1IP1 PCGF1 TAF11 CCNT2 PPHLN1 MLLT3 TENM2 PNRC2 ATAD2 TAF1C ELL2 HYAL2 BCOR CCNH FHIT PDCD4 BRD2 ACTN4 DHX33 BRD3 CHMP1A NCK2 TCF20 JUP BUD31 ZMYND8 KDM3B TAF7 RPRD1B SIVA1 ANXA4 CXXC5 HDAC10 SQSTM1 CHCHD3 CCNK RBL2 NLK TNIP1 FLNB TAF15 TAF3 TTF2 PPID L3MBTL2 PRMT3 TAF1A BRD1 DTX1 LRRC14 HABP4 LDB2 NIF3L1 RSF1 SIRT1 SRC WWOX BTRC PXN YAF2 GTF2A2 BCAS3 DDX1 SLC19A1 NPAT DSCAM TP53BP1 ATRX TESC ELOF1 SAMD4B DOT1L TBL1XR1 HIRA JAK2 PLK3 PEX14 ICE2 SMARCD1 LRPPRC NRG1 ILF2 CTH TXLNB MED4 HDAC9 BIRC5 NPM3 S100A9 CHD9 TBPL2 TAF12 FGFR2 RBPMS SNW1 MED16 MLLT1 KDM1B CCND1 SAP30BP SSBP2 TRIP4 MED17 NIBAN2 BLM CREG1 RNF10 SUPT5H CSNK2A1 ECD WAC RNF14 NFKBIB TARBP1 FRK PIDD1 CIDEA SAP18 ANKRA2 MAML3 STRN3 PRMT8 BEND3 SGF29 ACTL6A PELI1 BEND6 PSIP1 ACTR6 CBX3 PHF19 CIRSR MED12 SKAP2 PHF5A LEO1 ORC2 PID1 BRD8 CAMK4 CDC73 DDX17 DNAJA3 MYO6 CTDP1 TBPL1 MTDH HMOX1 MED27 MED6 ERBB2 BCL10 SUV39H1 MED7 TAF8 RNF6 TDRD3 INO80D NCOA4 TNIP2 TENM1 SMARCA2 DVL3 CBX4 OGT C1D WDR77 MACROH2A2 XRN2 CDK12 PPARGC1A FLII PDLIM1 AATF MED20 WNT3 TSG101 HCLS1 ELP3 DDX20 WWP1 CNOT1 SNIP1 SCMH1 SET SUDS3 HNRNPU NOTCH1 TAF9 PINK1 CENPU CITED2 SKIL GRIP1 GTF2H3 MED12L CRYM KDM1A DNMT3B RBBP5 SUPT3H TRIM32 ARR3 SMARCD3 DHX57 ADRB2 IRF2BPL PADI2 BCL9L BRD4 EYA3 TAF2 RALY WDR5 LRRK2 PPARGC1B SIRT7 PCGF5 RUNX1T1 BIRC2 ASF1A ACTR8 CENPF GTF2E1 SMYD1 AUTS2 ING3 RNF168 CTNNB1 HDAC2 BTK AGO1 RNF111 RBFOX2 EZH2 TAX1BP1 PRPF6 EPC2 TRIM25 SIRT6 PAF1 URI1 WDTC1 NSD3 ACTN1 BRCA1 TCERG1L HCFC2 RNF4 AURKA PCBD1 CDK13 KAT6B GTF2A1L COPS2 CNOT6 CCNA1 KAT5 DR1 CITED4 AEBP1 ENY2 TRIM29 ENO1 SLC25A15 PRSS57 KDM3A RPAP2 SMYD2 AURKAIP1 SMURF2 CASK ZNF703 PIM1 PCGF6 ING4 MNAT1 SNX6 EYA4 TAB3 RBBP4 CDK5R1 PARK7 CHD4 MTPN SRFBP1 ILK MED24 POU2AF1 PLRG1 CD3D RAF1 BTG1 FHOD1 MED23 TOB2 ANKRD2 RUVBL1 MCRS1 ELP2 POLR3F RB1 NUDT5 XRCC6 TRIM14 PCBD2 TRAK1 LPIN1 MED22 ABL1 NUP98 BRF1 CCNE1 PPIE DEK HEATR1 TAB1 VGLL2 STRAP ANP32E FGF1 BRMS1L HSBP1 AGO2 CDK1 YWHAB LPIN2 APBB2 MDM2 SAP30 BMI1 ASH1L BRWD1 SNAPC5 TLE1 EED SUFU HDAC8 INSR BRF2 CDK2 EZR TAF1B RGCC CNOT10 CCNC DNMT1 SKIC8 FHL1 TAF5L GRHPR MMS19 FGF3 CRY1 PADI1 TAF4 ASCC3 HIPK1 PHIP MYBBP1A TRAF6 EGFR AIP TAF4B ASCC2 CTNND2 PHF21B UTP4 ZNF451 GTF2B SERTAD2 LBH YAP1 BAZ1B KAT2A CBX5 HDAC11 MTOR PCGF2 THRAP3 CILK1 RPRD1A TRIM24 SKI KDM4C INO80 DCAF1 TRAPPC2 IKBKB SETD6 CAVIN1 EPC1 SMARCD2 STK3 RAI1 NAB1 SS18L2 ASCC1 ELOC EYA1 CGGBP1 ACTL6B MYOCD SETD2 RASD1 NRIP1 NOL11 RWDD3 EMSY OPTN RECQL5 TAF10 CBX6 HNRNPD CCDC59 HDAC4 MED8 TCEA1 EWSR1 SLTM CCDC85C FGFR1 CDKN1B RNF25 FHL3 TBL1X MRTFA RALGAPA1 TRIM33 PLK1 GTF2H5 MAML1 WWC1 SLC26A3 VGLL4 CRTC1 PRMT7 DAB2 SUPT7L LOXL2 RIPPLY2 FBP1 NSD1 SUPT4H1 RBMX PTTG1 CSNK2A2 CRK RNF20 GTF2H1 NELFB PHF21A TNKS RBL1 EAPP NSMCE3 KDM5A TRIP13 ELP1 WNT4 DCAF6 CALR3 NACA JMJD1C CEP290 BRCA2 DHX36 TOP1 PSPC1 GMNN CTDSP1 CHEK2 HEXIM1 DDX6 XIAP TOB1 DUSP26 CDK5RAP3 CHD7 HSPA8 TDG YEATS2 ARGLU1 KCNIP2 MAD2L2 KMT5B JADE1 CBFA2T3 CHAF1B STK36 ANKRD1 BCL9 SMURF1 SUPT6H COMMD1 KAT6A SGK1 NRIP3 NRBF2 VGLL3 CIITA ACTN2 PABPC1L SSBP3 ARVCF ACTR5 BRD7 LMCD1 TPR ARHGAP35 TAF13 CBX2 EP300 TGS1 PSEN1 HIPK2 SETD5 SDR16C5 ENG DPF2 TASOR ESF1 COPS5 MED1 UFL1 HAT1 TRIP11 PEX2 TRRAP NOC2L SENP1 LZTS1 CDK5 SSU72 KANK1 MYCBP2 RBX1 ERBB4 MBTD1 TIRAP TRIB1 ALYREF GNL3 SCAI MEAF6 NOTCH2 SIN3A ERN1 MRTFB CTNNBIP1 EYA2 ERBIN ZNF593 TGFB1 WBP2 ARRDC3 TAF5 PTEN CCAR1 JMJD6 TIGD5 TDP2 DAPK3 MLLT6 SAP130 DACT1 NOD1 MED10 HSBP1L1 HDAC7 ASH2L HDAC3 ZMYND11 RBM15 PNRC1 KMT5A SFR1 LANCL2 MRGBP CDK8 TADA1 FBXW11 JMY CTR9 SIAH2 SIRT5 DDX5 NAA15 TERF2IP SYK MTF2 PUF60 DPF3 SFRP4 RNF8 NEO1 REXO4 CTBP1 EAF2 DGKQ MED14 CSRP3 SMARCAD1 CREBBP MED28 FHL5 TXN TCEA2 AXIN1 VGLL1 CCNT1 NFKBIE HIPK3 MED18 SETD3 BTAF1 PER2 EDF1 CAMK2A HCK CNOT9 SRA1 BRDT ITCH BTN1A1 MED31 H2AZ1 WWP2 PCGF3 HIF1AN MED13 ABRA CHEK1 MED19 SETD7 RPTOR CAMK2D RAP2C CLU NELFCD THOC5 SETD1B RBBP8 MED13L SFMBT2 RBM14 SACK1G DMAP1 PHF12 MED21 CBL LDB1 ACTB NFKBIA CDK9 ATF7IP CNOT7 ARHGAP5 SAP30L TADA3 MSL3 TRIM8 ELL RHOC MALT1 PHF20 PFDN5 DDX54 RAD21 CNOT8 CBFA2T2 DYRK1A NFKBIZ RLIM EHMT1 ERCC3 BANP CHUK SS18 NPM1 CDYL2 RBBP7 SUPT20H SUZ12 CHRAC1 CDK7 CECR2 FBXW7 LIN54 SIRT2 SMARCB1 MED30 TNNI2 KDM8 EAF1 SFMBT1 WWTR1 RRN3 TBP EZH1 NELFA DPY30 GTF2A1 SUV39H2 RAN CNOT6L MDFIC DNAJB4 PHF10 RNF2 CNOT2 NONO CCNA2 PIN1 SIRT3 NCOA7 KDM5B
Column: Data_Sheet_1.xlsx-Table_S10-Table_S10_Transcription_factor_co-factors_of_DDGs_and_WGCNA_results; Data_Sheet_1.xlsx-Table_S10-Unnamed_3

Paper: PMC7493673
